Paper: PMC12661931
Source: Rummagene, which extracts columns of genes from supplementary tables. Genes are given as human symbols even where the study used another organism, and not in the table's order.

Column: fcdhc-06-1659990.nxml-Table_2-Gene
Genes (8): IER3IP1 PPP1R15B INS CISD2 WFS1 EIF2S3 EIF2AK3 DNAJC3
